Paper: PMC11136999
Source: Rummagene, which extracts columns of genes from supplementary tables. Genes are given as human symbols even where the study used another organism, and not in the table's order.

Column: 41467_2024_48818_MOESM4_ESM.xlsx-Figure_3-Unnamed_2
Genes (375): AASDHPPT, ABCA1, ABCB4, ACYP2, ADGRE2, ADGRL2, ADORA2A, AGO4, AHRR, AJUBA, ALDH5A1, ANGPT2, ANKRD30BL, ANTXR1, APBA1, APH1B, APLF, APLP2, ARHGAP25, ARHGEF10, ARHGEF25, ARID4B, ARLN, ARMCX3, ARMCX5-GPRASP2, ARPP21, ARSD, ATOSA, ATOSB, ATP7A, BAZ2B, BBS10, BCL11A, BCL11B, BCLAF3, BCR, BHLHE40, BIRC2, BLZF1, BMF, BMPR2, BTG2, CAB39L, CACNA2D3, CAPN5, CBFA2T3, CCDC92, CCND2, CD248, CD68, CD82, CD99, CDK17, CDS2, CEP19, CILK1, CITED2, CLCN3, CLEC18A, CLEC18B, CLK1, CLK4, CMIP, COBL, COL9A3, CPEB2, CPN2, CREB3L1, CREB5, CREBRF, CRIPT, CSGALNACT1, CSRNP1, CSRNP3, CTSO, CTTNBP2NL, CUEDC1, CWF19L2, DACT3, DDIT4, DECR1, DEMA1, DEPP1, DHFR2, DIPK2A, DMPK, DNAJB2, DNAJB4, DNMBP, DNTT, DOCK4, DOK4, DOK7, DPH6, DUSP19, DYNC2LI1, E2F5, EFNA1, ELL2, ENPEP, ENPP2, ERCC6, EVI5, EYA4, F2RL3, FAM43A, FAM8A1, FBLN7, FBXL20, FBXO10, FCGRT, FGD1, FHIP2A, FIG4, FLRT1, FMNL3, FNDC5, FOXL1, FOXO6, FSD1L, FZD6, GALNT7, GAS7, GDPD1, GFRA1, GIMAP8, GNPTAB, GOLM2, GP5, GPER1, GPR176, GPSM1, GRAMD4, GYPE, H2AC18, H2BC12, HABP4, HBEGF, HDHD2, HEYL, HINT3, HIPK3, HNRNPH2, HSBP1L1, HSD17B14, HVCN1, ICAM1, ID2, IPMK, IRF2BP2, IRS1, ITPR1, JAK2, JMY, KAZN, KCNJ12, KCNN3, KCNT1, KDM5B, KDM6B, KDM7A, KIAA1671, KLF3, KLF6, KLHL24, KLHL27, KLHL28, KRABD5, KRCC1, LACTB, LFNG, LIG4, LIMK1, LOC728743, LPP, LRIG1, LRP10, LRRC15, LRRC41, LY96, MAP1A, MAP1LC3B, MAP2K3, MBNL2, MCF2L2, MOB1B, MPP7, MPZ, MR1, MSR1, MVP, MXD4, MXI1, MXRA7, MYO15B, NBPF3, NCBP2, NCOR1, NEK7, NFAT5, NFATC1, NKAIN4, NMNAT1, NPPC, NR4A3, NSMCE1, OPN3, OPTN, OSTM1, OTUD1, PAIP2B, PALM2AKAP2, PBXIP1, PCTP, PDCD4, PDGFA, PDP1, PHACTR3, PHOSPHO2-KLHL23, PIBF1, PIK3AP1, PINK1, PLEC, PLGRKT, PLSCR1, PMEPA1, PNRC1, PPM1H, PPM1K, PPP1R15A, PPP1R16B, PPP1R3B, PRDX5, PRKAG2, PRKAR1A, PRKCH, PRKCZ, PRKG1, PRPF40B, PRR5, PSAP, PTCH1, PTPRE, PWWP2B, QPRT, QSOX2, RARA, RASA3, RB1CC1, RBKS, RBM38, RCSD1, RENBP, RGS2, RHOB, RIGI, RIMS3, RRBP1, RRM2B, SAT1, SATB1, SCARB2, SDCBP, SDE2, SECISBP2L, SENP7, SERINC1, SERPINI1, SERTAD3, SESN3, SH2D4B, SH3BGRL, SH3PXD2A, SHOC2, SIK1, SKIL, SLC16A6, SLC30A1, SLC30A9, SLC35B3, SLC38A1, SLC44A1, SLC45A4, SLC7A11, SLC9A9, SLFN5, SMIM14, SMIM24, SMIM3, SNX33, SPINK4, SPRED2, SPTA1, ST3GAL5, ST8SIA4, STAG1, STAM2, STARD13, TAF13, TAFA5, TARS3, TATDN1, TAX1BP1, TBCEL, TCFL5, TENM2, TERF2IP, TGFA, TGFBR1, THEMIS2, TIMP2, TLR7, TM7SF2, TMEM106B, TMEM150A, TMEM167B, TMEM263, TMEM273, TMX3, TP53I3, TP53INP1, TPM2, TPT1, TRAK1, TRIB1, TRIM8, TRPC1, TSC22D3, TSGA10, TSPAN31, TSPAN8, TSPAN9, TTYH3, TULP4, UBE2H, UBE2W, UBLCP1, UQCRB, USP18, VIPR2, WASHC3, WDR72, WIPI1, YPEL2, YPEL3, YPEL5, ZBTB18, ZBTB41, ZC3H6, ZEB2, ZFAND4, ZHX2, ZMYM2, ZNF14, ZNF181, ZNF260, ZNF264, ZNF319, ZNF337, ZNF350, ZNF429, ZNF43, ZNF467, ZNF559, ZNF582, ZNF583, ZNF626, ZNF669, ZNF670, ZNF708, ZNF737, ZNF772, ZNF831, ZNF862, ZNF91

Column: 41467_2024_48818_MOESM4_ESM.xlsx-Figure_3-Unnamed_11
Genes (599): ABCA2, ABCB6, ABCG2, ABI3, ACACB, ACOT7, ADAMTS10, ADAMTS15, ADCY3, ADD2, ADGRF3, AGAP6, AGER, AGPAT2, AGRN, AMIGO3, ANKRD9, ANLN, ANTKMT, AOC2, APOBEC3B, APOBEC3C, APOBEC3D, APOBEC3G, ARHGAP11B, ARHGAP27, ARHGAP33, ARHGEF39, ARMC6, ASF1B, ASIC3, ATAD2, ATAD5, ATG16L2, ATP5MC1, ATRIP, AURKB, B4GALT2, BCAR3, BCAS4, BCL2, BCL2L12, BCL6, BIRC5, BORCS8, BRCA1, BRCA2, BRI3BP, BRICD5, BRIP1, BRME1, BTNL9, BUB1B, C19orf47, C1orf159, C21orf58, C5, CAD, CAPSL, CARHSP1, CARMIL2, CASP10, CBS, CBX2, CCDC150, CCM2L, CCNA2, CCNB2, CCND3, CCNF, CCNL2, CD200, CD22, CD320, CD34, CD52, CDC20, CDC25C, CDC45, CDCA2, CDCA3, CDCA4, CDCA5, CDCA8, CDK1, CDK10, CDK2, CDK2AP2, CDK5RAP3, CDT1, CELSR3, CENPA, CENPH, CENPI, CENPM, CENPO, CENPP, CENPU, CENPW, CEP152, CEP72, CFAP44, CHAF1A, CHAF1B, CHEK2, CHKB, CHTF18, CIDEB, CIT, CKAP2L, CKS1B, CLCN2, CLEC2D, CLIP2, CLMN, CLN6, CNN2, COLEC12, COMTD1, COQ4, CORO1A, CORO2B, CORO6, CPNE7, CSAD, CTDSPL, CTSV, CTU2, CYP27B1, DBF4B, DCAF15, DCLRE1A, DDB2, DDIT4L, DDT, DDX11, DDX39A, DEF6, DEPDC1B, DERL3, DFFB, DGAT1, DHFR, DHRS11, DHRS13, DIAPH3, DISP3, DLX1, DMC1, DNA2, DNAAF5, DNAH1, DNM1, DNMT1, DONSON, DOT1L, DPAGT1, DPF1, DTYMK, DUS3L, DUSP2, DUSP6, DUT, E2F1, E2F2, E2F7, E2F8, ECM1, EGFL7, ELL3, EMCN, EME1, ENO2, ENOSF1, EPAS1, ESAM, ESCO2, ESPL1, ETV6, EVI2B, EXO1, FAM111A, FAM171A2, FANCA, FANCD2, FANCG, FANCI, FBF1, FBXL6, FBXO43, FBXO5, FBXW9, FDXR, FEN1, FHL1, FIRRM, FKBP11, FLT3, FN3K, FOXD2, FOXM1, FOXRED1, FOXRED2, GAL3ST4, GALK1, GCSAM, GEN1, GINS4, GLYCTK, GMPPB, GNA11, GNAI1, GNB3, GOLGA8A, GPR174, GPR19, GPRC5B, GPRIN1, GSDMD, GTSE1, GUSB, GZMA, GZMK, H1-10, H1-4, H2AC19, H2AX, H4C3, HADH, HAGHL, HASPIN, HAUS4, HAUS5, HAUS7, HAUS8, HCN3, HIF3A, HIRIP3, HJURP, HLA-B, HLA-F, HMGN2, HPDL, HRK, HROB, HSPB1, HSPG2, IBA57, ICOSLG, ID3, IDH2, IFRD2, IGFLR1, IGLL1, IKZF2, IKZF3, IL12RB1, IMPA2, INCENP, IPCEF1, IQCC, IQGAP3, ISM2, ISOC2, ITM2A, ITPR3, JMJD7, KCNAB3, KCNC4, KCNJ2, KCNN4, KIF11, KIF15, KIF18B, KIF20A, KIF22, KIF23, KIF24, KIF2C, KIF7, KIFC1, KLHL17, KMT5C, KNTC1, LAIR1, LAT2, LCN6, LCP1, LENG8, LGR6, LIG1, LILRB2, LIPE, LOXL3, LRRC26, LRRC45, LRRC7, LTB4R, LTB4R2, LY6E, LY6G5B, MACROD2, MAMDC4, MAML2, MAPK7, MASTL, MATCAP1, MBOAT1, MCM10, MCM2, MCM4, MCM5, MCM7, MCM8, MDFI, ME3, MELK, METRN, METTL1, MIF, MKI67, MLH1, MOV10, MPO, MRM1, MRPL11, MRPL54, MRPL55, MSH2, MSH5, MT2A, MTCL1, MTFP1, MTHFD1, MTUS1, MYBL1, MYBL2, MYH15, MYO19, NAA38, NAPRT, NBEAL2, NCAPD2, NCAPG, NCAPG2, NCAPH, NCAPH2, NCF4, NCKIPSD, NDOR1, NDRG4, NEIL3, NFATC2IP, NFKBIZ, NIBAN3, NLRC3, NLRC5, NOC4L, NOTCH1, NRGN, NRM, NSD2, NT5DC2, NT5M, NTHL1, NUDT15, NUDT8, NUP210, NUP85, NUSAP1, NXN, OAS3, OIP5, ORC1, ORC6, OSR2, PABPC1L, PAQR4, PARP16, PASK, PAXX, PBK, PC, PCLAF, PCNT, PFAS, PGBD5, PGP, PHF19, PHLDA3, PHPT1, PIDD1, PIERCE1, PIEZO1, PIF1, PIMREG, PKMYT1, PLBD2, PLCH1, PLCXD1, PLEKHG4B, PLEKHO2, PLK1, PLK4, PLP2, PNPLA7, POC1A, POLA2, POLD1, POLE, POLE2, POLM, POLQ, POLR2L, POP7, PPOX, PPP1R3E, PRELID3A, PRIM1, PRR22, PRRT4, PSMB10, PTCRA, PTGDR, PTGFRN, PTPRCAP, PTPRF, PTTG1, PUSL1, PXMP2, PYCR1, QTRT1, RAD51, RAD51AP1, RAD54L, RAD9A, RAPGEF5, RASAL1, RASD1, RASL10B, RBL1, RCCD1, RECQL4, RELT, RFC2, RFC5, RFX2, RGL4, RGS16, RGS19, RHNO1, RIBC2, RNASEH2A, RNF26, ROR2, RP1L1, RPL36A-HNRNPH2, RRM1, RRM2, RSKR, RTEL1, RUMY3, RUSC1, S1PR1, S1PR3, SAC3D1, SACK1D, SAMHD1, SAPCD2, SARS2, SCML1, SEMA4A, SERF1A, SERHL2, SERINC2, SFXN2, SHMT1, SIGMAR1, SIVA1, SKA1, SKA3, SLC17A9, SLC19A1, SLC25A10, SLC25A19, SLC25A39, SLC27A3, SLC29A1, SLC2A4, SLC2A4RG, SLC35E3, SLC37A4, SLC38A5, SLC43A1, SLC43A3, SLC4A11, SLC5A6, SLC68A1, SLC8A1, SLCO4A1, SLX1A, SLX1B, SMAD7, SMG9, SMPD4, SMYD5, SNX22, SORBS1, SORBS3, SOX13, SPAG5, SPARC, SPC24, SPC25, SPDYE6, SPP1, SPTB, ST3GAL4, STARD9, STMN1, STRIP2, SULT1A3, SUSD3, SUV39H1, SYNE2, TACC3, TAGLN2, TARBP2, TBC1D10C, TBL3, TBX2, TCEA3, TCF19, TCIRG1, TEAD4, TEDC1, TEDC2, TELO2, TERT, THAP7, TIAM1, TICRR, TIMELESS, TK1, TLE2, TLR10, TMCO6, TMEM106C, TMEM109, TMEM143, TOE1, TONSL, TOP2A, TOP3B, TPX2, TRABD2A, TRAIP, TRAM2, TRAP1, TRIP13, TRMT1, TROAP, TSEN54, TSPAN4, TTF2, TTLL4, TUBA1B, TUBA4A, TUBB, TUBB4B, TUBB6, TUBG1, TUBGCP6, TYMS, UBE2C, UBE2S, UBE2T, UBXN11, UHRF1, UPK3BL1, USP49, VAMP1, VAV3, VWCE, WDR18, WDR4, WDR54, WDR62, WDR90, WRAP53, XKR4, XRCC2, XRCC3, ZC3H12D, ZDHHC12, ZGRF1, ZNF335, ZNF496, ZWINT
